Gene lists read by software from the paper's tables and supplementary files (Rummagene). Names were converted to human gene symbols, whatever the organism studied; row order is not kept.

Genes (17): APOC1, APOC2, APOC4, APOE, BCAM, BCL3, BLOC1S3, CBLC, CEACAM16, CLPTM1, EXOC3L2, MARK4, NECTIN2, NKPD1, PPP1R37, TOMM40, TRAPPC6A
Column: biomedicines-13-00618.nxml-Table_3-CAC_AAC

Genes (13): APOC1, APOC2, APOC4, APOE, BCAM, BLOC1S3, CBLC, CLPTM1, EXOC3L2, MARK4, NECTIN2, PPP1R37, TRAPPC6A
Column: biomedicines-13-00618.nxml-Table_4-CAC_AAC

Paper: PMC11940612
